Paper: PMC9215106
Gene lists read by software from the paper's tables and supplementary files (Rummagene). Names were converted to human gene symbols, whatever the organism studied; row order is not kept.

Column: Table_2.xlsx-BRAF-ImmuneScore-DEGs-Gene
Caption: total of 887 DEGs were acquired: 851 were upregulated, and 36 were downregulated ( **Supplementary Table 2**)  DEGs in the high and low stromal/immune/ESTIMATE score groups of the BRAF mutation group  Click here for additional data file
Genes (918): ABCC11, ABCC8, ABCD2, ACAP1, ACKR5, ACSL6, ACTA1, ACTC1, ACTN2, ADAM12, ADAM19, ADAM23, ADAM8, ADAMDEC1, ADAMTS14, ADAMTS2, ADARB2, ADCYAP1R1, ADGRG7, ADGRL3, ADH1B, ADIPOQ, ADRA2A, ADRB3, AGAP2, AICDA, AIF1, AIM2, ALB, ALDH1L2, ALOX5, ALOX5AP, AMPD1, ANK1, ANKRD1, ANKRD2, ANKRD22, ANKRD55, ANPEP, ANXA8, ANXA8L1, AOAH, APBB1IP, APOA2, APOB, APOBR, AQP3, AQP9, ARHGAP15, ARHGAP25, ARHGAP30, ARHGAP4, ARHGAP9, ARL4C, ARMH1, ARSI, ARSL, ASB2, ASB5, ASGR2, ASPN, ASTL, ATP2A1, ATP6V0D2, AURKB, B2M, BARX1, BATF, BATF2, BATF3, BCAT1, BCHE, BCL11B, BCL2A1, BCL2L14, BEND6, BFSP2, BHLHA15, BIN2, BIRC3, BLK, BMAL2, BTK, BTLA, BTN3A2, C10orf71, C11orf21, C16orf54, C1QA, C1QB, C1QC, C1QL1, C1QL2, C1R, C1S, C1orf162, C2, C2CD4A, C2CD4B, C3AR1, C3orf80, C5orf46, C6, C6orf141, C7, CA9, CACNA1E, CACNA1S, CADM2, CADPS, CALB2, CALCB, CALHM6, CALML3, CAMK2A, CAMK4, CAPN8, CAPN9, CARD16, CARD9, CARMIL2, CASP1, CASP4, CASQ1, CCDC88B, CCL13, CCL17, CCL18, CCL19, CCL20, CCL21, CCL22, CCL23, CCL24, CCL3, CCL3L1, CCL4, CCL4L2, CCL5, CCL7, CCL8, CCN4, CCR1, CCR2, CCR4, CCR5, CCR6, CCR7, CCR8, CD101, CD163, CD163L1, CD180, CD19, CD1A, CD1B, CD1C, CD1E, CD2, CD200R1, CD207, CD244, CD247, CD27, CD28, CD38, CD3D, CD3E, CD3G, CD4, CD40LG, CD48, CD5, CD52, CD53, CD5L, CD6, CD68, CD69, CD72, CD74, CD80, CD84, CD86, CD8A, CD96, CDHR1, CERKL, CFB, CFP, CHAT, CHIT1, CHRDL1, CHRNA3, CHST13, CHST6, CIB4, CIBAR2, CIITA, CILP, CLCA2, CLEC10A, CLEC12A, CLEC4A, CLEC4E, CLEC4F, CLEC7A, CLNK, CNMD, CNR2, COCH, COL10A1, COL11A1, COL11A2, COL12A1, COL19A1, COL1A2, COL22A1, COL24A1, COL25A1, COL3A1, COL5A1, COL5A2, COL6A3, COL6A5, CORIN, CORO1A, COX6A2, COXFA4L3, CPA1, CPA3, CPNE7, CR1, CR2, CRTAM, CSF1R, CSF2RA, CSF3, CSRP3, CSTA, CTHRC1, CTLA4, CTSE, CTSG, CTSK, CTSW, CXCL1, CXCL10, CXCL11, CXCL13, CXCL5, CXCL9, CXCR2, CXCR3, CXCR4, CXCR5, CXCR6, CYBB, CYP26A1, CYP27A1, CYP27C1, CYP2W1, CYTIP, DAPP1, DAW1, DCLK1, DCN, DEFB1, DES, DIO3, DKK1, DLX5, DLX6, DNAH2, DNAJC5B, DNAJC5G, DOCK2, DOCK8, DOK2, DOK3, DPEP1, DPEP2, DPP10, DPT, DRGX, DRP2, DTHD1, DUSP26, EAF2, EGFL6, ELAVL4, EMILIN1, EN1, ENPP6, EOMES, EPYC, ERFE, ERICH2, ERMN, ESM1, ESR1, ETV7, EVI2A, EVI2B, EXOC3L4, F13A1, F2RL2, FABP5, FAM177B, FAM78A, FAP, FASLG, FAT2, FCAMR, FCER1A, FCER1G, FCGR1A, FCGR2A, FCGR2B, FCGR3A, FCMR, FCN1, FCRL1, FCRL2, FCRL3, FCRL5, FCRL6, FCRLA, FDCSP, FERMT3, FFAR4, FGD2, FGF10, FGF7, FGR, FKBP11, FLT3, FMO2, FOLR2, FOLR3, FOXP3, FRMPD4, FSTL4, FUT7, FYB1, FYB2, GABRG1, GABRQ, GAL3ST4, GAPT, GAS1, GBP1, GBP4, GBP5, GBP6, GDF6, GDNF, GFI1, GFPT2, GFRA1, GLDC, GLIPR1, GLP1R, GLRA1, GMNC, GP1BA, GPA33, GPNMB, GPR171, GPR174, GPR18, GPR25, GPR65, GPR68, GPR82, GPR84, GPR87, GPSM3, GREB1, GREM1, GRIA2, GRIK4, GTSF1, GZMA, GZMB, GZMH, GZMK, HAPLN3, HASPIN, HAVCR2, HCLS1, HES2, HK3, HLA-A, HLA-B, HLA-DMA, HLA-DOA, HLA-DOB, HLA-DPA1, HLA-DPB1, HLA-DQA1, HLA-DQA2, HLA-DQB1, HLA-DQB2, HLA-DRA, HLA-DRB1, HLA-DRB5, HLA-F, HLA-G, HOXA1, HOXB7, HOXC10, HOXC6, HOXC8, HP, HPGDS, HRH2, HS3ST2, HS3ST3A1, HS3ST4, HSD11B1, HTR3A, HTR7, HTRA4, IBSP, ICOS, IDO1, IDO2, IFNE, IFNG, IGDCC3, IGSF21, IGSF6, IKZF1, IL10, IL10RA, IL12RB2, IL16, IL18RAP, IL1A, IL1B, IL21R, IL22RA2, IL24, IL2RA, IL2RG, IL32, IL37, IL5RA, IL7R, IL9R, IRAG2, IRF1, IRF4, IRF8, ITGA4, ITGAD, ITGAL, ITGAM, ITGAX, ITK, IVL, JAKMIP1, JAKMIP2, JAML, JCHAIN, KANK4, KBTBD8, KCNA1, KCNA2, KCNA3, KCND2, KCNE5, KCNJ13, KCNK10, KEL, KIF21B, KIRREL3, KLHL41, KLHL6, KLRB1, KLRD1, KLRK1, KMO, KRT14, KRT16, KRT23, KRT5, KRT6A, KRT6B, KRT75, KYNU, L1CAM, LAG3, LAMB4, LAPTM5, LAT2, LAX1, LCK, LCN10, LCN2, LCN6, LCP1, LCP2, LGALS9, LGR5, LHX2, LHX8, LIPM, LIX1, LMOD2, LMOD3, LMX1B, LOX, LPAR3, LRRC15, LRRC55, LRRN4CL, LSAMP, LSP1, LST1, LTA, LTB, LTF, LUM, LY6D, LY86, LY9, LY96, LYPD6, LYZ, MARCO, MCF2, MCOLN2, MEGF11, MEOX1, MFAP5, MICB, MIXL1, MMP10, MMP12, MMP13, MMP25, MMP3, MMP7, MNDA, MPEG1, MRC1, MROH2A, MS4A1, MS4A14, MS4A4A, MS4A6A, MSC, MSLN, MSMB, MSR1, MT1A, MT1G, MT1H, MT2A, MYBPC1, MYBPH, MYH1, MYH2, MYH7, MYL1, MYL2, MYL3, MYLK3, MYOC, MYOT, MYOZ2, MYPN, MZB1, NABP1, NAT16, NCF1, NCF2, NCKAP1L, NCR3, NEB, NINJ2, NIPAL4, NKD2, NKX3-2, NLRC5, NLRP6, NME8, NNMT, NOD2, NOX5, NPL, NPPC, NRAP, NSG2, NTNG1, NTRK1, NUGGC, OBP2B, OGN, OLR1, OMD, OPCML, OR13A1, OR2I1, ORM1, OSR2, P2RX1, P2RX5, P2RY10, P2RY13, P2RY6, PARP15, PATL2, PAX5, PCOLCE2, PCSK9, PDCD1, PDCD1LG2, PDE3B, PDE7B, PDLIM3, PDPN, PDZK1IP1, PGAP4, PI15, PIF1, PIGR, PIK3CG, PIK3R5, PIK3R6, PILRA, PIM2, PIWIL1, PKD2L1, PKIB, PKNOX2, PLA2G2A, PLA2G2D, PLAAT4, PLAC8, PLAU, PLCB2, PLD4, PLEK, PLEKHS1, PLPP4, PLPPR1, PNLIP, PNOC, PODN, POPDC3, POSTN, POU2AF1, PPBP, PRDM8, PRF1, PRG4, PRKCB, PRLHR, PRMT8, PRRX1, PRSS1, PRSS21, PSAT1, PSMB9, PSTPIP1, PTAFR, PTCRA, PTGDR, PTGER2, PTGFR, PTH, PTPN22, PTPN7, PTPRC, PTPRN, PTPRO, PYHIN1, RAB33A, RAB42, RAB7B, RARRES1, RASGRP2, RASL11B, RASSF6, RBP4, REELD1, RFLNA, RGS1, RGS13, RGS18, RHOH, RIMBP2, RNASE2, RNASE6, RNF17, RNF175, ROS1, RRAD, RSPO1, RSPO3, RTN1, RUFY4, RUNX3, S100A2, S100A8, S100A9, SAA1, SAA2, SACK1A, SAMD3, SASH3, SCARA5, SCIMP, SCML4, SDS, SELL, SELPLG, SEMA3C, SEMA3E, SERPINA5, SERPINA9, SERPINF1, SERPINF2, SFN, SFRP2, SFRP4, SFRP5, SFTPA1, SFTPA2, SFTPB, SGCG, SH2D1A, SH2D2A, SHCBP1, SHH, SHISA6, SHOX2, SIDT1, SIT1, SIX1, SKAP1, SLAMF1, SLAMF6, SLAMF7, SLAMF8, SLC11A1, SLC15A3, SLC18A3, SLC19A3, SLC1A2, SLC1A3, SLC1A7, SLC24A2, SLC24A4, SLC28A3, SLC2A12, SLC2A5, SLC2A6, SLC30A3, SLC35F1, SLC37A2, SLC5A12, SLC6A14, SLC7A7, SLC8A1, SLCO5A1, SLFN12L, SLITRK2, SLITRK6, SLN, SMPX, SMTNL1, SMTNL2, SMYD1, SNX10, SNX20, SORCS1, SOWAHD, SOX3, SP140, SPI1, SPN, SPNS3, SPON1, SPP1, SPRR1B, SRGN, SRPX2, SRRM4, ST8SIA1, STAB2, STAMBPL1, STAP1, STAT4, STEAP1, STMN2, STRIP2, SV2B, SYNPO2L, SYNPR, SYT1, TAC1, TAFA2, TAGAP, TAP1, TASL, TBX21, TBX5, TBXAS1, TCAP, TCN1, TDO2, TENM2, TESPA1, TFEC, TFPI2, THBS2, THEMIS, TIFAB, TIGIT, TIMD4, TIPE2, TLR1, TLR10, TLR6, TLR7, TLR8, TM4SF19, TMC3, TMEFF2, TMEM119, TMEM132C, TMEM156, TMEM176A, TMEM176B, TMEM215, TMEM236, TMEM40, TMEM52B, TMEM61, TMPRSS11E, TNF, TNFAIP2, TNFAIP3, TNFRSF13B, TNFRSF17, TNFRSF18, TNFRSF9, TNFSF10, TNFSF11, TNFSF13B, TNFSF18, TNFSF4, TNFSF8, TNIP3, TNNI2, TNNT3, TOX, TPRG1, TPSAB1, TPSB2, TPSD1, TRAF3IP3, TRAT1, TRDN, TREM2, TREML1, TREML2, TRHR, TRIM63, TRIM72, TRPC5, TRPV2, TRPV6, TSLP, TTC24, TTN, TUBB2B, TUNAR, TWIST1, TXLNB, UBD, UNC45B, UTS2, VCAM1, VCAN, VGF, VMO1, VNN1, VNN2, VSIG1, VSIG4, VSNL1, VTCN1, WAS, WDFY4, WNT10B, WNT2, WT1, XCL1, XCL2, XCR1, XG, XIRP1, XIRP2, XKR4, XPNPEP2, ZAP70, ZCCHC12, ZFHX4, ZFP57, ZG16B, ZNF385B, ZNF469, ZNF683

Column: Table_2.xlsx-BRAF-StromalScore-DEGs-Gene
Genes (883): ABCD2, ACKR1, ACKR4, ACKR5, ACOT12, ACSL6, ACTA1, ACTC1, ACTG2, ACTN2, ADAM12, ADAM19, ADAM23, ADAMDEC1, ADAMTS12, ADAMTS14, ADAMTS16, ADAMTS2, ADAMTS4, ADAMTS6, ADAMTSL1, ADD2, ADGRG7, ADH1B, ADIPOQ, ADRA2A, ADRB3, AEBP1, AGAP2, AICDA, AIF1, AIM2, AK5, AKR1C2, ALB, ALDH1L2, AMPD1, AMPH, ANGPTL5, ANK1, ANK2, ANKRD1, ANKRD2, ANKRD33B, ANKRD35, ANKRD55, ANTXR2, ANXA8, ANXA8L1, AOAH, AOX1, APBB1IP, APOA2, APOB, APOD, AQP3, ARHGAP15, ARHGAP25, ARHGAP30, ARHGAP9, ARHGEF6, ARL4C, ARSI, ARSL, ART4, ASB2, ASB5, ASPN, ATP2A1, B4GALNT1, BARX1, BATF, BCAT1, BCL11B, BCL2L14, BFSP2, BGN, BHLHA15, BICC1, BIN2, BIRC3, BLK, BMP8A, BMPR1B, BRINP3, BTK, BTLA, C10orf71, C12orf56, C16orf54, C1QA, C1QB, C1QC, C1QL2, C1QTNF3, C1QTNF7, C1R, C1S, C2, C3orf80, C5orf46, C6, C7, CA9, CACNA1S, CADPS, CALB2, CALHM6, CALML3, CAMK2A, CAMK4, CAPN6, CARD11, CARMIL2, CARTPT, CASQ1, CCL17, CCL19, CCL2, CCL21, CCL22, CCL23, CCL24, CCL4, CCL4L2, CCL5, CCN4, CCR4, CCR5, CCR6, CCR7, CCR8, CCR9, CD163, CD163L1, CD180, CD19, CD1A, CD1B, CD1C, CD1E, CD2, CD200R1, CD207, CD247, CD27, CD28, CD38, CD3D, CD3E, CD3G, CD4, CD40LG, CD48, CD5, CD53, CD5L, CD6, CD68, CD69, CD80, CD84, CD86, CD8A, CDH11, CDH16, CDH23, CDHR1, CDK15, CEMIP, CERKL, CFP, CGREF1, CHAT, CHRD, CHRDL1, CHRNA1, CHRNA3, CHST6, CIBAR2, CILP, CLCA2, CLDN11, CLEC10A, CLEC12A, CLEC4F, CLNK, CLSTN2, CMKLR1, CMKLR2, CNMD, CNR2, CNTN1, COCH, COL10A1, COL11A1, COL12A1, COL1A2, COL22A1, COL24A1, COL3A1, COL4A6, COL5A1, COL5A2, COL6A3, COL6A5, COL7A1, CORIN, CORO1A, COX6A2, CPA1, CPA3, CPNE7, CPXM2, CR1, CR2, CRACD, CREB3L1, CRISPLD2, CRTAM, CSF2RA, CSF3, CSRP3, CSTA, CTHRC1, CTLA4, CTRC, CTSE, CTSG, CTSK, CWH43, CXCL1, CXCL10, CXCL11, CXCL12, CXCL13, CXCL5, CXCL9, CXCR2, CXCR3, CXCR4, CXCR5, CXCR6, CYBB, CYP19A1, CYP26A1, CYP27C1, CYTIP, DAPP1, DCN, DDIT4L, DES, DIO3, DKK1, DLX6, DMBT1, DOCK2, DOK2, DOK3, DPEP1, DPP6, DPT, DRGX, DRP2, DTHD1, DUSP26, EAF2, ECM2, EDAR, EDNRA, EGFL6, ELN, EMILIN1, EMX2, EN1, ENOX1, ENPP6, EOMES, EPHA3, EPHA5, EPYC, ERFE, ERICH2, ERMN, EVI2A, EVI2B, EXOC3L4, EYA1, F10, F13A1, F2RL2, FABP4, FAM124A, FAM163A, FAM177B, FAM180A, FAM180B, FAM78A, FAP, FASLG, FAT3, FBLN2, FCAMR, FCER1A, FCER1G, FCGR1A, FCGR2A, FCGR2B, FCGR3A, FCMR, FCN1, FCRL1, FCRL2, FCRL3, FCRL5, FCRL6, FCRLA, FDCSP, FER1L6, FERMT3, FEZ1, FFAR4, FGD2, FGF10, FGF14, FGF7, FGL2, FHL2, FKBP11, FLNC, FLT3, FMO1, FMO2, FMO3, FOLR2, FOXF2, FOXP3, FRMPD4, FST, FSTL4, FYB1, GAL3ST4, GALNT8, GAPT, GAS1, GBP5, GDF10, GDF6, GDNF, GEM, GFI1, GFPT2, GFRA1, GJB2, GLI1, GLIPR1, GLT8D2, GMNC, GP1BA, GPA33, GPC3, GPR171, GPR174, GPR18, GPR65, GPR68, GPR87, GPSM3, GREM1, GRIA2, GRIA3, GSC, GSG1L, GSTM5, GTSF1, GYPC, GZMA, GZMB, GZMK, HAND2, HAS2, HAVCR2, HCLS1, HDC, HECW1, HGF, HLA-DOA, HLA-DOB, HLA-DQA1, HLA-DQA2, HLA-DQB2, HMCN1, HNF1B, HORMAD1, HOXA1, HOXA3, HOXA5, HOXB2, HOXB3, HOXB4, HOXC10, HOXC8, HP, HRH2, HS3ST2, HS3ST3A1, HS3ST3B1, HSD11B1, HTR3A, HTR7, HTRA3, IBSP, ICOS, IDO1, IDO2, IFNG, IGF1, IGF2, IGFN1, IGSF10, IKZF1, IL10, IL10RA, IL12RB2, IL13RA2, IL16, IL1A, IL21R, IL22RA2, IL2RA, IL2RG, IL32, IL5RA, IL6, IL7R, INHBA, IPCEF1, IRAG2, IRF8, ITGA11, ITGA4, ITGAD, ITGAL, ITGBL1, ITK, IVL, JAKMIP1, JAKMIP2, JAML, JCHAIN, KANK4, KBTBD8, KCNA1, KCNA2, KCNA3, KCND2, KCND3, KEL, KIF21B, KIRREL3, KLHL4, KLHL41, KLHL6, KRT14, KRT16, KRT17, KRT23, KRT5, KRT6A, KRT6B, KRT75, KYNU, L1CAM, L1TD1, LAG3, LAMA2, LAMB4, LAPTM5, LAX1, LCK, LCP1, LGR5, LINGO2, LMCD1, LMOD2, LMOD3, LMX1B, LOXL1, LOXL2, LPAR3, LRP1B, LRRC15, LRRC17, LRRC55, LRRN4CL, LSAMP, LSP1, LST1, LTA, LTB, LTF, LUM, LY6G6C, LY86, LY9, LY96, LYVE1, LYZ, MAB21L1, MARCO, MASP1, MATN3, MEGF10, MEOX1, MEOX2, MFAP4, MFAP5, MMP1, MMP10, MMP13, MMP19, MMP2, MMP3, MMP7, MMRN1, MPEG1, MRAP2, MRC1, MRGPRF, MS4A1, MS4A2, MS4A4A, MS4A6A, MSC, MSLN, MT1G, MT1H, MYBPC1, MYBPH, MYH1, MYH2, MYH7, MYL1, MYL2, MYL3, MYL4, MYLK3, MYOM3, MYOT, MYOZ2, MYOZ3, MYPN, MZB1, NAT16, NAV3, NCF1, NCF2, NCKAP1L, NCR3, NDNF, NEB, NEXN, NINJ2, NIPAL4, NKD2, NKX3-2, NLGN4X, NLRP6, NMUR2, NNMT, NOD2, NOS1, NPPC, NPTX2, NR4A3, NRAP, NSG2, NTNG1, NTRK1, NTS, NUGGC, OBP2B, ODAM, OGN, OLFML1, OLFML2B, OLR1, OMD, OR2I1, ORM1, OSR1, OSR2, P2RX1, P2RX5, P2RY10, PAPPA2, PAPSS2, PARP15, PAX5, PCDH19, PCOLCE, PCOLCE2, PCSK1, PCSK9, PDCD1, PDE3B, PDGFRA, PDLIM3, PDPN, PDZRN3, PI15, PI16, PID1, PIF1, PIK3CG, PIK3R5, PIM2, PKDCC, PKHD1L1, PLA2G2A, PLA2G2D, PLAC9, PLEK, PLEKHS1, PLIN1, PLPP4, PLPP7, PNLDC1, PNLIP, PNOC, PODN, POSTN, POU2AF1, POU3F1, PPBP, PPEF1, PPFIA2, PRDM8, PRELP, PRG4, PRIMA1, PRKCB, PRR5L, PRRX1, PRRX2, PRSS1, PSAT1, PSTPIP1, PTGFR, PTH, PTH1R, PTHLH, PTPN22, PTPN5, PTPN7, PTPRC, PTPRN, PTPRZ1, PXDN, PYGM, PYHIN1, RAB33A, RADIL, RAG2, RARRES1, RASGRP2, RASL11B, RASSF10, RASSF6, RBM24, RBP4, RCSD1, RELN, RET, RFLNA, RGS1, RGS13, RGS18, RGS2, RGS7BP, RGS8, RHOH, RNASE6, ROBO2, RORB, ROS1, RRAD, RSPO3, RTN1, RUFY4, RUNX3, S100A2, S100A8, S100A9, SAA1, SAA2, SAMD3, SASH3, SCARA5, SCG2, SCIMP, SCML4, SCRG1, SDS, SELE, SELPLG, SEMA3C, SEMA3D, SEMA7A, SERPINA5, SERPINA9, SERPINE1, SERPINF1, SFRP2, SFRP4, SFRP5, SFTPA1, SFTPA2, SFTPC, SGCG, SH2D1A, SH2D2A, SHH, SHOX2, SIT1, SIX1, SIX2, SLAMF1, SLAMF6, SLAMF7, SLAMF8, SLC18A2, SLC19A3, SLC1A2, SLC1A3, SLC1A7, SLC22A3, SLC24A2, SLC24A4, SLC2A12, SLC2A5, SLC2A6, SLCO5A1, SLFN12L, SLITRK5, SLITRK6, SLN, SMOC2, SMPX, SMTNL2, SMYD1, SNAI2, SNX20, SOSTDC1, SOX3, SP140, SPI1, SPN, SPON1, SPON2, SPRR1B, SRPX, SRPX2, SRRM4, SST, ST8SIA1, STAB2, STAC2, STAP1, STEAP1, STMN2, SUGCT, SV2B, SVEP1, SYNPO2L, SYT13, TAGAP, TAGLN, TASL, TBX15, TBX18, TBX21, TBX5, TCAP, TCN1, TDO2, TENM2, TESPA1, TFAP2A, TFEC, TFPI, TFPI2, TGFB3, TGFBI, TGM4, THBS1, THBS2, THEMIS, THRSP, TIFAB, TIGIT, TIMD4, TIPE3, TLL2, TLR10, TLR6, TLR7, TLR8, TMEM119, TMEM132C, TMEM156, TMEM158, TMEM200B, TMEM45A, TNF, TNFAIP3, TNFAIP6, TNFRSF13B, TNFRSF17, TNFRSF19, TNFRSF9, TNFSF11, TNFSF13B, TNFSF4, TNFSF8, TNIP3, TNNI2, TNNT3, TNXB, TOX, TPO, TPSAB1, TPSB2, TPSD1, TRABD2B, TRAF3IP3, TRAT1, TRDN, TREML2, TRIM72, TSLP, TSPAN11, TSPAN2, TSPAN8, TTC24, TTN, TUBB2B, TUNAR, TWIST1, TWIST2, TXLNB, UBD, UNC45B, UNC5A, UTS2, VASH2, VCAM1, VCAN, VGF, VGLL3, VIT, VMO1, VNN2, VSIG4, VSNL1, WAS, WDFY4, WIF1, WNT11, WNT2, WSCD2, WT1, XCL1, XCR1, XG, XIRP1, XIRP2, XPNPEP2, ZAP70, ZFHX4, ZMAT4, ZNF469, ZNF804B

Column: Table_2.xlsx-BRAF-ESTIMATEScore-DEGs-Gene
Genes (994): ABCD2, ACKR1, ACKR5, ACSL6, ACTA1, ACTC1, ACTN2, ADAM12, ADAM19, ADAM23, ADAM8, ADAMDEC1, ADAMTS12, ADAMTS14, ADAMTS16, ADAMTS2, ADARB2, ADCYAP1R1, ADD2, ADGRG7, ADGRL3, ADH1B, ADIPOQ, ADRA2A, ADRB3, AEBP1, AGAP2, AICDA, AIF1, AIM2, ALB, ALDH1L2, ALOX5, ALOX5AP, AMPD1, AMPH, ANGPTL5, ANK1, ANKRD1, ANKRD2, ANKRD22, ANKRD35, ANKRD55, ANTXR2, ANXA8, ANXA8L1, AOAH, AOX1, APBB1IP, APOA2, APOBR, APOD, AQP3, AQP9, ARHGAP15, ARHGAP25, ARHGAP30, ARHGAP9, ARHGEF6, ARL4C, ARSI, ARSL, ART4, ASB2, ASB5, ASGR2, ASPN, ATP2A1, B4GALNT1, BARX1, BATF, BATF2, BCAT1, BCHE, BCL11B, BCL2A1, BCL2L14, BFSP2, BGN, BHLHA15, BIN2, BIRC3, BLK, BMAL2, BMPR1B, BST1, BTK, BTLA, C10orf71, C11orf21, C12orf56, C16orf54, C1QA, C1QB, C1QC, C1QL2, C1QTNF3, C1QTNF7, C1R, C1S, C1orf162, C2, C3AR1, C3orf80, C5orf46, C6, C6orf141, C7, CA9, CACNA1E, CACNA1S, CADPS, CALB2, CALCA, CALHM6, CALML3, CAMK2A, CAMK4, CAPN9, CARD11, CARD16, CARD9, CARMIL2, CARTPT, CASP1, CASP4, CASQ1, CCDC88B, CCL17, CCL18, CCL19, CCL2, CCL20, CCL21, CCL22, CCL23, CCL24, CCL3, CCL3L1, CCL4, CCL4L2, CCL5, CCL8, CCN4, CCR1, CCR2, CCR4, CCR5, CCR6, CCR7, CCR8, CD101, CD163, CD163L1, CD180, CD19, CD1A, CD1B, CD1C, CD1E, CD2, CD200R1, CD207, CD244, CD247, CD27, CD28, CD38, CD3D, CD3E, CD3G, CD4, CD40LG, CD48, CD5, CD52, CD53, CD5L, CD6, CD68, CD69, CD72, CD74, CD80, CD84, CD86, CD8A, CD96, CDH11, CDH16, CDH23, CDHR1, CDK15, CERKL, CFP, CGREF1, CHAT, CHGA, CHRDL1, CHRNA1, CHRNA3, CHST13, CHST6, CIBAR2, CIITA, CILP, CLCA2, CLEC10A, CLEC12A, CLEC4A, CLEC4E, CLEC4F, CLEC7A, CLNK, CLSTN2, CMKLR1, CNMD, CNR2, CNTN1, COCH, COL10A1, COL11A1, COL11A2, COL12A1, COL19A1, COL1A2, COL22A1, COL24A1, COL3A1, COL5A1, COL5A2, COL6A3, COL6A5, CORIN, CORO1A, COX6A2, COXFA4L3, CPA1, CPA3, CPNE7, CPXM2, CR1, CR2, CRACD, CREB3L1, CRISPLD2, CRTAM, CSF1R, CSF2RA, CSF3, CSRP3, CSTA, CTHRC1, CTLA4, CTNND2, CTRC, CTSE, CTSG, CTSK, CTSW, CXCL1, CXCL10, CXCL11, CXCL13, CXCL5, CXCL9, CXCR2, CXCR3, CXCR4, CXCR5, CXCR6, CYBB, CYP26A1, CYP27A1, CYP27C1, CYP2W1, CYTIP, DAPP1, DCLK1, DCN, DDIT4L, DEFB1, DES, DIO3, DKK1, DLX6, DMBT1, DNAJC5B, DNAJC5G, DOCK2, DOCK8, DOK2, DOK3, DPEP1, DPP10, DPP6, DPT, DRGX, DRP2, DTHD1, DUSP26, EAF2, EDAR, EGFL6, ELAVL4, EMILIN1, EMX2, EN1, ENOX1, ENPP6, EOMES, EPHA5, EPYC, ERFE, ERICH2, ERMN, ETV7, EVI2A, EVI2B, EXOC3L4, EYA1, F13A1, F2RL2, FABP4, FAM124A, FAM163A, FAM177B, FAM180A, FAM180B, FAM78A, FAP, FASLG, FAT2, FAT3, FBLN2, FCAMR, FCER1A, FCER1G, FCGR1A, FCGR2A, FCGR2B, FCGR3A, FCMR, FCN1, FCRL1, FCRL2, FCRL3, FCRL5, FCRL6, FCRLA, FDCSP, FERMT3, FEZ1, FFAR4, FGD2, FGF10, FGF14, FGF7, FGL2, FKBP11, FLNC, FLT3, FMO2, FMO3, FOLR2, FOXF2, FOXP3, FRMPD4, FST, FSTL4, FUT7, FYB1, FYB2, GAL3ST4, GALNT8, GAPT, GAS1, GBP1, GBP4, GBP5, GBP6, GDF10, GDF6, GDNF, GFI1, GFPT2, GFRA1, GJB2, GLI1, GLIPR1, GLRA1, GMNC, GP1BA, GPA33, GPC3, GPNMB, GPR141, GPR171, GPR174, GPR18, GPR25, GPR65, GPR68, GPR82, GPR84, GPR87, GPRIN3, GPSM3, GREM1, GRIA2, GRIA3, GSG1L, GTSF1, GYPC, GZMA, GZMB, GZMH, GZMK, HAPLN3, HAS2, HAVCR2, HCLS1, HDC, HECW1, HES2, HGF, HK3, HLA-DMA, HLA-DOA, HLA-DOB, HLA-DPA1, HLA-DPB1, HLA-DQA1, HLA-DQA2, HLA-DQB2, HLA-DRA, HLA-DRB1, HLA-DRB5, HLA-F, HMCN1, HNF1B, HORMAD1, HOXA1, HOXA3, HOXA5, HOXB2, HOXB4, HOXB7, HOXC10, HOXC8, HP, HPGDS, HRH2, HS3ST2, HS3ST3A1, HS3ST3B1, HSD11B1, HTR3A, HTR7, HTRA4, IBSP, ICOS, IDO1, IDO2, IFNE, IFNG, IGF1, IGSF10, IGSF6, IKZF1, IL10, IL10RA, IL12RB2, IL16, IL1A, IL1B, IL21R, IL22RA2, IL24, IL2RA, IL2RG, IL32, IL37, IL5RA, IL6, IL7R, IL9R, INHBA, IRAG2, IRF1, IRF4, IRF8, ITGA11, ITGA4, ITGAD, ITGAL, ITGAM, ITGAX, ITGBL1, ITK, IVL, JAKMIP1, JAKMIP2, JAML, JCHAIN, KANK4, KBTBD8, KCNA1, KCNA2, KCNA3, KCND2, KCND3, KCNE5, KEL, KIF21B, KIRREL3, KLHL41, KLHL6, KLRB1, KLRD1, KLRK1, KMO, KRT14, KRT16, KRT17, KRT23, KRT5, KRT6A, KRT6B, KRT75, KYNU, L1CAM, L1TD1, LAG3, LAMA2, LAPTM5, LAT2, LAX1, LCK, LCN10, LCP1, LCP2, LGALS12, LGALS9, LGR5, LHX2, LHX8, LIPC, LIPM, LMOD2, LMOD3, LMX1B, LOX, LPAR3, LRFN5, LRRC15, LRRC17, LRRC55, LRRN4CL, LSAMP, LSP1, LST1, LTA, LTB, LTF, LUM, LY6D, LY86, LY9, LY96, LYVE1, LYZ, MAB21L1, MARCO, MASP1, MATN3, MCF2, MCOLN2, MEGF10, MEGF11, MEOX1, MFAP4, MFAP5, MIXL1, MMP1, MMP10, MMP12, MMP13, MMP19, MMP2, MMP25, MMP3, MMP7, MNDA, MPEG1, MRAP2, MRC1, MRGPRF, MS4A1, MS4A14, MS4A2, MS4A4A, MS4A6A, MSC, MSLN, MSR1, MT1A, MT1G, MT1H, MYBPC1, MYBPH, MYH1, MYH2, MYH7, MYL1, MYL2, MYL3, MYLK3, MYOT, MYOZ2, MYPN, MZB1, NAT16, NAV3, NCF1, NCF2, NCKAP1L, NCR3, NDNF, NDP, NEB, NINJ2, NIPAL4, NKD2, NKX3-2, NLGN4X, NLRC5, NLRP6, NME8, NNMT, NOD2, NOS1, NPL, NPPC, NRAP, NSG2, NTNG1, NTRK1, NTS, NUGGC, NYAP2, OBP2B, ODAM, OGN, OLFML1, OLFML2B, OLR1, OMD, OR13A1, OR2I1, ORM1, OSR1, OSR2, P2RX1, P2RX5, P2RY10, P2RY13, PADI2, PAPPA2, PAPSS2, PARP15, PAX5, PCOLCE, PCOLCE2, PCSK1, PCSK9, PDCD1, PDCD1LG2, PDE3B, PDGFRA, PDLIM3, PDPN, PDZK1IP1, PGAP4, PI15, PI16, PIF1, PIGR, PIK3CG, PIK3R5, PIK3R6, PILRA, PIM2, PKD2L1, PKIB, PLA2G2A, PLA2G2D, PLAC8, PLAU, PLCB2, PLEK, PLEKHS1, PLIN1, PLPP4, PLPPR1, PNLDC1, PNLIP, PNOC, PODN, POPDC3, POSTN, POU2AF1, POU3F1, PPBP, PRDM8, PRELP, PRF1, PRG4, PRKCB, PRLHR, PRMT8, PRR5L, PRRX1, PRRX2, PRSS1, PRSS21, PSAT1, PSMB9, PSTPIP1, PTCRA, PTGDR, PTGER2, PTGFR, PTH, PTPN22, PTPN7, PTPRC, PTPRN, PTPRO, PTPRZ1, PYHIN1, RAB33A, RAB42, RAB7B, RAG2, RARRES1, RASGRP2, RASL11B, RASSF6, RBM46, RBP4, RCSD1, REELD1, RELN, RET, RFLNA, RGS1, RGS13, RGS18, RGS2, RGS8, RHOH, RNASE2, RNASE6, ROBO2, RORB, ROS1, RRAD, RSPO3, RTN1, RUFY4, RUNX3, S100A2, S100A8, S100A9, SAA1, SAA2, SAMD3, SASH3, SCARA5, SCG2, SCG3, SCIMP, SCML4, SCRG1, SDS, SELE, SELL, SELPLG, SEMA3C, SEMA3E, SEMA7A, SERPINA5, SERPINA9, SERPINF1, SERPINF2, SFRP2, SFRP4, SFRP5, SFTPA1, SFTPA2, SFTPB, SFTPC, SGCG, SH2D1A, SH2D2A, SHH, SHOX2, SIDT1, SIT1, SIX1, SIX2, SKAP1, SLAMF1, SLAMF6, SLAMF7, SLAMF8, SLC11A1, SLC15A3, SLC18A2, SLC18A3, SLC19A3, SLC1A2, SLC1A3, SLC1A7, SLC24A2, SLC24A4, SLC28A3, SLC2A12, SLC2A5, SLC2A6, SLC30A3, SLC35F1, SLC37A2, SLC6A14, SLC7A7, SLC8A1, SLCO5A1, SLFN12L, SLITRK6, SLN, SMPX, SMTNL1, SMTNL2, SMYD1, SNAI2, SNX10, SNX20, SORCS1, SOSTDC1, SOWAHD, SOX3, SP140, SPI1, SPN, SPNS3, SPON1, SPON2, SPP1, SPRR1B, SRGN, SRPX2, SRRM4, SST, ST8SIA1, STAB2, STAMBPL1, STAP1, STAT4, STEAP1, STMN2, SUGCT, SV2B, SVEP1, SYNPO2L, SYNPR, TAFA2, TAGAP, TASL, TBX18, TBX21, TBX5, TBXAS1, TCAP, TCN1, TDO2, TENM2, TESPA1, TFEC, TFPI2, TGFB3, TGFBI, THBS1, THBS2, THEMIS, THRSP, TIFAB, TIGIT, TIMD4, TIPE2, TIPE3, TLL2, TLR1, TLR10, TLR6, TLR7, TLR8, TMEM119, TMEM132C, TMEM156, TMEM158, TMEM176A, TMEM176B, TMEM215, TMEM45A, TMEM52B, TNF, TNFAIP2, TNFAIP3, TNFAIP6, TNFRSF13B, TNFRSF17, TNFRSF18, TNFRSF19, TNFRSF9, TNFSF10, TNFSF11, TNFSF13B, TNFSF18, TNFSF4, TNFSF8, TNIP3, TNNI2, TNNT3, TOX, TPO, TPSAB1, TPSB2, TPSD1, TRABD2B, TRAF3IP3, TRAT1, TRDN, TREM2, TREML1, TREML2, TRIM72, TRPV2, TRPV6, TSLP, TSPAN11, TSPAN8, TTC24, TTN, TUBB2B, TUNAR, TWIST1, TWIST2, TXLNB, UBD, UNC45B, UTS2, VASH2, VCAM1, VCAN, VGF, VIT, VMO1, VNN1, VNN2, VSIG4, VSNL1, VTCN1, WAS, WDFY4, WNT10B, WNT2, WT1, XCL1, XCL2, XCR1, XG, XIRP1, XIRP2, XKR4, XPNPEP2, ZAP70, ZCCHC18, ZFHX4, ZG16B, ZMAT4, ZNF385B, ZNF469, ZNF683
